Paper: PMC7849403
Source: Rummagene, which extracts columns of genes from supplementary tables. Genes are given as human symbols even where the study used another organism, and not in the table's order.

Column: supp_gr.256388.119_Supplemental_Table_S4.xlsx-Supplemental_Table_S4-Unnamed_5
Caption: Supplemental Material
Genes (808): A4GALT, AARS1, ABCA1, ABCA9, ABCB7, ABCC11, ABL1, ACADSB, ACAP2, ACAP3, ACBD6, ACCS, ACO2, ACOX2, ACP5, ACSL3, ACTA1, ACTB, ADCY7, ADGRA3, ADGRG1, ADK, ADORA2B, AEBP1, AFDN, AFF4, AGRN, AHCTF1, AHNAK, AIFM1, AIG1, AKAP8L, AKR1E2, ALAS1, ALDH6A1, ALG11, ALPK1, AMMECR1L, AMPD2, AMT, ANKRD12, ANKRD16, ANXA7, AP2A2, AP2M1, APLP2, APOL5, ARCN1, ARFGAP3, ARHGAP42, ARHGEF10, ARHGEF15, ARHGEF3, ARHGEF6, ARL6IP5, ARMC8, ARPC5L, ARRDC3, ARV1, ASAP2, ATF7IP, ATG16L1, ATG5, ATP11A, ATP1A1, ATP2A3, ATP5PB, AURKA, AXL, AZIN1, B2M, BACE2, BAIAP2L1, BAP1, BAZ1A, BBS4, BCAP31, BCAR3, BCAT2, BCL10, BCL11A, BCORL1, BCS1L, BDH1, BEGAIN, BIRC6, BOP1, BORCS5, BPIFC, BRD1, BRD4, BRSK1, BSDC1, BZW1, C1GALT1C1, C1orf198, C1orf50, C3orf62, C6orf132, CAD, CAMSAP1, CARS2, CAST, CASZ1, CC2D1B, CCAR2, CCDC149, CCDC160, CCDC47, CCDC66, CCDC91, CCN5, CCT2, CD151, CD320, CD81, CD99, CDC42BPB, CDC42BPG, CDCA4, CDH5, CDK5RAP2, CDK5RAP3, CDKN1B, CEACAM1, CELSR1, CEMIP2, CENPC, CEP170B, CFD, CHD3, CHD4, CHD8, CHD9, CHRNE, CILP, CIZ1, CLCN7, CLTC, CLTCL1, CLU, CMAS, CMTM8, CMTR2, CNNM2, CNOT12, COASY, COG1, COIL, COL12A1, COL16A1, COL3A1, COL4A1, COL4A2, COL8A1, COPS6, CORO1A, COTL1, COXFA4L3, CP, CPLANE2, CPSF7, CREBBP, CREG1, CSN2, CSPP1, CSRP2, CTDSPL2, CTNNB1, CTR9, CTSA, CTSS, CUEDC1, CUL3, CUL5, CWC27, CWF19L2, CXCL17, CXXC1, CYB5R2, CYFIP2, CYP2J2, CYTH1, D2HGDH, DAB2IP, DAPP1, DCP1A, DCTD, DCTN1, DCTN2, DCTN4, DDX24, DDX46, DDX56, DENND5A, DHRS7, DIS3, DMBT1, DNAAF5, DNAH10, DNAJA1, DNASE1L1, DNPEP, DPH1, DPP4, DPY19L3, DPYD, DSG2, DSG3, DSP, DTNB, DTX3, DTX3L, DYNC1H1, DZIP1, ECE1, ECHDC1, ECI2, EFNA4, EFR3B, EHF, EIF2AK1, EIF2B1, EIF2D, EIF3G, EIF4A3, EIF4B, EIF4E, EIF5, ELF3, ELK3, ELP1, EMC1, EMC3, EML4, EMP2, EPAS1, EPB41, EPB41L4A, EPHA1, EPS15, ERAP2, ERBB3, ERGIC3, ERMARD, ERRFI1, ESCO1, ESD, ESYT1, EVC2, EXOC1, EXOC4, EXOSC10, EXOSC9, FAM131B, FAM204A, FAT1, FAXDC2, FBLN1, FBXO10, FBXO22, FBXO48, FECH, FGFR1, FGFR3, FHIP2A, FHL2, FIGNL1, FILIP1L, FJX1, FKBP4, FLII, FLNA, FLNB, FNDC1, FNIP1, FOLR2, FOXC2, FRY, FTH1, FTL, FURIN, FXYD5, GABARAP, GALNT1, GANC, GATA3, GATB, GCN1, GEMIN5, GFM1, GFRA1, GHR, GJB1, GLG1, GLMP, GLS, GLT8D1, GMPR, GNA12, GNAI3, GNB1L, GNL2, GOLGA4, GPAT3, GPBP1L1, GRB2, GRIPAP1, GSN, GTF2E2, GTF2F1, GTPBP8, HACD3, HACE1, HAUS6, HCCS, HCFC1, HDAC10, HDAC6, HEATR4, HEATR6, HECTD1, HENMT1, HERPUD1, HID1, HLA-DRB1, HLTF, HMGB1, HMGXB3, HSP90AB1, HSPA9, HSPBAP1, HTATIP2, HTATSF1, HTT, HVCN1, HYAL2, IBTK, IFTAP, IGF2, IGF2R, IGHMBP2, IGSF8, IGSF9, INTS6, IPO4, IPO5, IPO8, IREB2, IRF2, IRX5, ISM1, ITCH, ITGB1BP2, ITGB5, ITPR3, JADE1, JAK3, JARID2, JMJD1C, KANK4, KANSL3, KARS1, KATNIP, KBTBD4, KDM1A, KDM5C, KDM6B, KIAA0319L, KIAA1755, KIF13A, KIF1C, KIF20A, KIF21A, KIF21B, KITLG, KMT2E, KMT5A, KMT5B, KRI1, KRT17, KTN1, LAMA1, LAMA3, LAMB1, LAMB3, LAMB4, LAMC1, LARP1, LDAF1, LDLR, LGALS1, LGALS8, LGR6, LIG1, LIG4, LMAN1, LMNB1, LPAR6, LPCAT2, LRCH1, LRCH4, LRP1, LRP10, LRRC15, LRRC41, LRWD1, LTBP4, LTF, LUM, MACF1, MACIR, MAD1L1, MAFF, MAP2K2, MAP3K6, MAP4, MATN4, MBOAT1, MCM8, MCOLN3, MCRS1, MDFI, MDH1, MEAK7, MELTF, METAP2, MGAT5, MIEF1, MIPEP, MLPH, MMP12, MMP14, MMRN1, MMUT, MORF4L2, MOXD1, MPND, MPST, MRPL13, MS4A1, MT-ATP6, MT-CO1, MT-CO2, MT-CO3, MT-CYB, MT-ND1, MT-ND2, MT-ND3, MT-ND4L, MT-ND5, MT-ND6, MTMR1, MTMR14, MTMR3, MTMR6, MTREX, MUC20, MYBBP1A, MYBPH, MYH11, MYH14, MYH9, MYL12A, MYLK, MYO1E, MYO5B, NAGLU, NBR1, NCAPD2, NCK2, NCOA4, NCSTN, NDFIP1, NEO1, NFE2L2, NFIX, NFKB2, NFRKB, NIP7, NISCH, NKAPD1, NLRC5, NME6, NME7, NOP56, NOTCH1, NOTCH3, NPC1, NSUN2, NSUN5, NTAN1, NUDT15, OAS2, ODC1, ODR4, OGA, OGT, P4HB, PABPC4, PACSIN3, PADI2, PALM, PAPOLA, PARD3B, PARP1, PARP12, PARP9, PCK2, PCMTD2, PCSK5, PDCD6IP, PDE1C, PDE4DIP, PDGFRA, PDLIM1, PDSS2, PER3, PGM2, PHACTR1, PHF14, PHIP, PHLPP1, PHTF1, PIEZO1, PIK3CA, PIK3R1, PIKFYVE, PIP4K2B, PIP5K1A, PITRM1, PKD1, PLCG1, PLD2, PLD3, PLEC, PLEKHA3, PLEKHG1, PLEKHG3, PLEKHS1, PLPP2, PLPP3, PLXNB1, PLXND1, PMS1, PODXL, POGLUT3, POLA1, POLH, POLR2A, PPFIBP2, PPIG, PPOX, PPP1CB, PPP1R12C, PPP2R1A, PPP2R5E, PPP4C, PRDX4, PRELID1, PRKAG2, PRKAR1A, PRKAR2A, PRMT5, PROM1, PROSER1, PRPF6, PRPS1, PRRC2C, PSD4, PSEN1, PSKH1, PSMA6, PSMC2, PSMD3, PTEN, PTGFRN, PTGIS, PTP4A2, PTPN12, PTPN21, PTPN23, PTPRF, PTPRM, PUM3, PUS3, RAB10, RABGGTA, RAI14, RALGDS, RAPGEF1, RAPGEF5, RARRES2, RB1CC1, RBBP6, RBBP8, RBM10, RBM22, RBM39, RELB, RELCH, RETREG1, RFC4, RGS11, RGS12, RGS18, RGS2, RHBDD2, RHOBTB3, RIC1, RIT1, RMI1, RNF123, RNF128, RNF213, RNF215, RPL7A, RPP38, RPS19, RPS23, RRBP1, RRM1, RSL1D1, RSRP1, RTN3, RUFY3, RUFY4, RXRB, S100A6, SAA1, SAMD4B, SAMD9L, SBF1, SBNO2, SCAPER, SDAD1, SEC14L4, SEC61A1, SELENOO, SEMA3F, SEMA3G, SEMA4A, SERINC2, SERPINA9, SERPINE2, SERPINH1, SFMBT1, SFRP4, SH3BGRL3, SH3D19, SHANK2, SIK2, SIL1, SIRT2, SLC14A1, SLC17A5, SLC19A1, SLC22A23, SLC25A11, SLC27A6, SLC2A9, SLC35F5, SLC38A2, SLC39A14, SLC3A2, SLC44A4, SLC46A1, SLC52A3, SLCO3A1, SMAP1, SMC3, SMC4, SMC6, SMG5, SMTN, SNRNP35, SNUPN, SORBS1, SORBS2, SOX10, SPG11, SPINK5, SPPL2A, SPTAN1, SPTBN1, SREBF1, SRRM2, SSBP2, SSH3, SSRP1, ST14, STAB1, STAM2, STAT3, STIM1, STK39, SUCO, SULF1, SUPT5H, SVIL, SWAP70, SYNGR1, SYNPO, SYPL1, SYT8, SZT2, TAF10, TAGLN2, TARS2, TBC1D8, TBX1, TC2N, TEKTIP1, TELO2, TEP1, THEM4, THOC5, THUMPD3, TIMM44, TIMMDC1, TINAGL1, TJP1, TKTL1, TLR6, TM4SF18, TM9SF3, TMC4, TMEM141, TMEM161A, TMEM187, TMEM192, TMEM214, TMEM63B, TMEM64, TNFRSF11A, TNIP1, TNRC18, TNRC6C, TOM1L2, TOP1, TOP2A, TOP3B, TP53, TPCN1, TPK1, TPRG1L, TRAF7, TRIM25, TRIM26, TRIM28, TRMT2A, TRPS1, TSHZ1, TSPAN8, TSPOAP1, TUBB2A, TUT7, TXLNA, UBA7, UBB, UBE2O, UBR1, UBR2, UBR3, UBR5, UBTD2, UBXN7, UFC1, USP1, USP20, USP36, UTP6, UVRAG, VCL, VDAC2, VEGFB, VPS13D, VWA8, WASHC4, WBP2, WDR18, WDR26, WDR46, WDR48, WFS1, XPC, XPO7, XPOT, XRN2, YLPM1, YPEL5, YWHAG, ZBED8, ZC3H13, ZC3H7A, ZCRB1, ZFR, ZFYVE19, ZFYVE21, ZMYM1, ZNF148, ZNF248, ZNF326, ZNF358, ZNF789, ZNF852, ZNG1B, ZZEF1

Column: supp_gr.256388.119_Supplemental_Table_S3.xlsx-A_Normal-Carcinoma_DEG_GO-Unnamed_1
Caption: Supplemental Material
Genes (1720): AACS, AAK1, ABCA1, ABCA5, ABCB7, ABCC4, ABCD3, ABHD10, ABHD12B, ABL2, ABRAXAS1, ACAD11, ACAP2, ACAT2, ACLY, ACOX2, ACTR1A, ACTR2, ACTR3, ACTR5, ADAM11, ADAM17, ADAM8, ADAMTS12, ADAMTS17, ADAMTS5, ADAT1, ADCY2, ADCY3, ADCY4, ADCY5, ADCY7, ADGRA3, ADGRG1, ADGRG3, ADGRL3, ADK, ADO, AEN, AFAP1, AFF4, AFG1L, AGFG1, AGL, AGO2, AGO3, AGPAT2, AGPAT5, AHCY, AHCYL2, AHNAK, AK3, AKT1S1, ALDH18A1, ALDH1L2, ALDOC, ALOX15, ANAPC7, ANKEF1, ANKIB1, ANKLE2, ANKRD13C, ANKRD28, ANKRD37, ANKRD44, ANLN, ANO1, ANO8, ANOS1, ANXA6, AP1S2, APBB2, API5, APOL5, ARAP2, AREL1, ARFGAP3, ARFGEF2, ARHGAP17, ARHGAP5, ARHGEF15, ARIH1, ARK2N, ARL15, ARL4C, ARL5B, ARL6IP6, ARL8B, ARMC2, ARMCX3, ARMCX4, ARPP19, ARV1, ASB6, ASCC3, ASF1B, ASNS, ASPH, ASPM, ASXL2, ATAD2, ATAD5, ATF2, ATF5, ATF6, ATF7IP, ATG16L1, ATG2B, ATG3, ATOSB, ATP10B, ATP11B, ATP11C, ATP2B4, ATP2C1, ATP8B1, ATR, ATRX, ATXN10, ATXN2, ATXN7, AURKA, AVL9, AZIN1, B3GLCT, B3GNT2, B3GNT4, B4GALT2, BACH2, BAG2, BAG5, BAIAP2L1, BAMBI, BAZ1A, BBS9, BBX, BDP1, BEND3, BGN, BICC1, BICDL1, BIRC5, BIRC6, BLM, BLOC1S2, BLOC1S6, BLTP2, BMP4, BMPR2, BMS1, BNIP2, BNIP3, BNIP3L, BPNT2, BPTF, BRAF, BRCA1, BRCA2, BRD3, BRSK1, BRWD1, BTBD10, BTG3, BTN1A1, BTNL9, BUB1, BUB3, BYSL, C11orf24, C16orf95, C17orf58, C17orf75, C18orf54, C1GALT1, C1GALT1C1, C1orf115, C6orf89, C7orf57, CA14, CAB39L, CACFD1, CACNA1C, CACNA1D, CACNA1H, CACNA2D1, CACNB2, CACUL1, CADM4, CALU, CAMKK2, CAMSAP2, CAND1, CANX, CAPN5, CARD9, CARNMT1, CASK, CAT, CATSPERG, CBFA2T2, CBL, CBLB, CBLN3, CBX1, CCDC117, CCDC142, CCDC157, CCDC174, CCDC43, CCDC93, CCL2, CCN5, CCNA2, CCNB1, CCNE1, CCNE2, CCNF, CCNJ, CCNT1, CCNT2, CCP110, CCR5, CCSAP, CCSER2, CCT2, CCT6A, CCT8, CD109, CD19, CD200, CD2AP, CD36, CDC20, CDC25A, CDC25C, CDC27, CDC42SE2, CDC45, CDC50A, CDC6, CDC73, CDCA5, CDCA7, CDCA8, CDH11, CDH2, CDH3, CDK12, CDK14, CDK16, CDK19, CDK4, CDK7, CDK8, CDKAL1, CDKL5, CDKN1B, CDR2L, CDS1, CELF1, CENPA, CENPE, CENPH, CENPI, CENPO, CENPQ, CENPU, CEP162, CEP170, CEP350, CEP41, CEP55, CEP68, CEP76, CEP78, CEP85L, CEP97, CERS6, CES2, CFAP36, CFAP91, CFAP97, CH25H, CHAF1A, CHD6, CHEK2, CHFR, CHGA, CHM, CHORDC1, CHP1, CHST1, CHST10, CHST11, CHST3, CHSY1, CHTF18, CHUK, CILP2, CIP2A, CIT, CKAP2, CKAP4, CKAP5, CLASP1, CLCC1, CLCN3, CLCN5, CLEC3A, CLEC4E, CLIC4, CLIP1, CLSPN, CMTM8, CNDP1, CNNM4, CNOT6L, CNP, CNST, CNTLN, CNTNAP5, COG6, COL11A1, COL11A2, COL12A1, COL27A1, COL4A1, COL4A2, COL5A1, COL6A5, COL8A1, COPB2, COQ10B, COQ4, COQ5, COX15, CP, CPAP, CPD, CPEB2, CPEB3, CPEB4, CPNE3, CPQ, CPSF6, CPT1A, CPT1C, CRADD, CREBRF, CRLF3, CRY1, CSDC2, CSGALNACT1, CSNK1G1, CSNK1G3, CSTF2, CTHRC1, CTNNB1, CTPS1, CTSO, CTTNBP2NL, CUL3, CUL4B, CUL5, CUX1, CX3CL1, CXCL12, CYCS, CYLD, CYP27B1, CYP51A1, CYYR1, DALRD3, DAZAP2, DBN1, DBT, DCAF10, DCAF6, DCBLD1, DCBLD2, DCHS1, DCK, DCLK1, DCLRE1B, DCN, DCTN5, DCUN1D1, DCUN1D4, DDAH1, DDHD2, DDI2, DDX18, DDX27, DDX3X, DDX42, DDX6, DELE1, DENND2C, DENND4A, DENND4C, DEPDC1, DEPDC7, DESI2, DGKG, DGKH, DHCR7, DHX29, DHX36, DIABLO, DIP2B, DIPK1A, DISC1, DLAT, DLGAP5, DMXL1, DNA2, DNAH1, DNAJC10, DNAJC13, DNAJC18, DNAJC9, DNAL1, DNMT3A, DOCK4, DOCK5, DOLPP1, DPH5, DPP8, DPY19L1, DPY19L3, DPY19L4, DSC3, DSCC1, DSEL, DSG2, DSG3, DSP, DTL, DUSP19, DUSP4, DUSP5, DVL3, DYNC1H1, DYNC1LI1, DYNC1LI2, DZIP3, E2F1, E2F3, EAF1, EBF4, ECE2, ECRG4, ECT2, EDIL3, EDNRA, EEIG2, EFHD1, EFR3A, EFR3B, EGLN3, EIF2S1, EIF2S2, EIF3A, EIF4G1, EIF4G2, EIF4G3, EIF5A2, ELAC2, ELF5, ELK1, ELK4, ELMO2, ELP1, EMC1, EMID1, EML4, EMP2, ENO1, ENOPH1, ENPEP, ENPP4, ENTR1, EOGT, EPHA1, EPHA7, EPHB2, EPM2AIP1, EPRS1, EPS8, ERBIN, ERCC4, ERCC6, ERCC6L, ERMP1, ERO1B, ESCO1, ESCO2, ESM1, ESPL1, ETNK1, ETV1, EVI5L, EXO1, EXOC2, EXOC5, EXOC8, EXTL2, FAABTP, FAAH, FAAP24, FABP4, FADS1, FAF2, FAM110B, FAM111A, FAM114A2, FAM131C, FAM149A, FAM168A, FAM168B, FAM169A, FAM221A, FAM222B, FAM91A1, FANCC, FANCI, FAR1, FASTKD1, FAT1, FBLIM1, FBN2, FBP1, FBXL17, FBXO11, FBXO25, FBXO27, FBXO30, FBXO45, FBXO5, FBXW7, FCER1A, FEM1C, FEN1, FER, FERMT1, FEZ2, FGF2, FHIP2A, FHL2, FICD, FITM2, FKBP10, FKBP7, FKBP9, FLNA, FLT1, FN1, FNBP1, FNBP1L, FNDC1, FNDC3B, FNDC4, FNIP1, FOXA1, FOXJ1, FOXK2, FOXM1, FOXO1, FOXO3, FTSJ3, FUBP1, FZD4, G2E3, G3BP1, G3BP2, GALC, GALNT15, GALT, GAPVD1, GAS2L3, GATA2, GATA3, GATB, GBE1, GCGR, GDA, GDF11, GDI2, GEMIN4, GEN1, GFPT1, GFRA3, GGPS1, GGT5, GHITM, GINS2, GJA1, GJC1, GLDN, GLS2, GMDS, GMFB, GNA13, GNAI3, GNAQ, GNB4, GNG10, GNG2, GNG7, GOLGA1, GOLGA3, GOLIM4, GORASP2, GOSR1, GOT2, GPAM, GPATCH2, GPC3, GPCPD1, GPD2, GPM6B, GPR155, GPRASP1, GPSM2, GPX3, GPX8, GRB14, GRK6, GRTP1, GSAP, GSK3B, GTF2A1, GTF2E1, GTF2I, GTF3C1, GTF3C3, GTSE1, GXYLT1, GYS1, HAP1, HAPSTR1, HAS2, HAUS6, HAUS8, HCFC1, HCFC2, HCN3, HDAC2, HDAC9, HDGFL3, HEATR5A, HEATR5B, HEBP1, HECA, HECTD1, HELLS, HELZ, HEY1, HIF1A, HINT2, HINT3, HIP1R, HIPK1, HIPK2, HIVEP1, HJURP, HK1, HLCS, HLTF, HMCN1, HMGB3, HMGCR, HMGCS1, HMMR, HNRNPAB, HNRNPR, HOMER1, HOXB7, HOXC4, HSD11B1L, HSP90B1, HSPA5, HSPH1, HTATIP2, HTRA1, HUNK, HYCC2, HYOU1, IARS1, ICA1L, ICE1, IDE, IDI1, IFT46, IFT81, IGF2R, IGSF11, IKZF2, IL15RA, IL17RD, IL1RAP, IL1RN, IL36R, IMPACT, IMPDH1, INTS2, INTS7, IPO7, IQCJ-SCHIP1, IQSEC2, IREB2, ISCA2, ISG20, ISLR, ITCH, ITGA1, ITGA10, ITGA2, ITGA6, ITGA9, ITGB1, ITIH3, ITIH4, ITIH5, ITPR1, ITPR3, ITPRID2, ITPRIP, ITSN2, IVD, JDP2, JHY, KALRN, KAT2B, KATNAL1, KBTBD2, KCNMB4, KCNQ1, KCTD12, KCTD3, KCTD5, KCTD9, KDELR2, KDELR3, KDM3A, KDM4C, KIAA1217, KIAA1755, KIDINS220, KIF11, KIF13B, KIF14, KIF15, KIF16B, KIF18B, KIF20A, KIF22, KIF23, KIF26B, KIF2A, KIF3A, KIF5B, KIT, KLF11, KLF12, KLF5, KLHDC10, KLHL15, KLHL23, KLHL24, KLHL42, KMT2A, KMT2C, KPNA3, KPNA5, KPNB1, KRAS, KRT18, KYAT3, LAMA4, LAMC1, LANCL1, LARGE1, LARP6, LCA5, LDLR, LDLRAD3, LGALS12, LGALS8, LHPP, LIMCH1, LIMS1, LIN9, LLGL1, LMAN1, LMBR1L, LMBRD2, LMLN, LMNB1, LMNB2, LMO3, LMO7, LNPEP, LONRF3, LOXL2, LPCAT2, LPP, LRCH2, LRFN4, LRIG2, LRP12, LRP8, LRRC46, LRRC58, LRRC59, LRRC8A, LRRC9, LRRCC1, LSG1, LSM12, LTBP1, LTBP2, LTBP4, LTN1, LUZP1, LZTS3, MACF1, MAGED2, MAN1A2, MAN2A1, MAP3K7, MAP4K4, MAP4K5, MAP7D2, MAPK1, MAPK1IP1L, MAPK6, MAPK8, MARK4, MASTL, MATN3, MATR3, MBD4, MBTD1, MCM10, MCM2, MCM3, MCM6, MCM8, MCM9, MDFI, MDFIC, MDN1, ME2, MED10, MED13, MED13L, MED20, MED28, MEGF10, MELK, MEOX2, METTL1, METTL16, MFAP3, MFN2, MGAT5B, MGLL, MIA3, MIB1, MICAL1, MICALL1, MID1, MIEF1, MIGA1, MIMS1, MIOX, MIS18BP1, MKI67, MKKS, MLEC, MLPH, MMAA, MMD, MMP11, MMP14, MMP17, MMS22L, MOB4, MON2, MPHOSPH9, MPP2, MPZL1, MRAS, MRC1, MRGBP, MRM1, MRPS10, MRS2, MSH2, MSH6, MSL2, MSLN, MSN, MTFR2, MTHFD1L, MTM1, MTMR12, MTMR6, MTR, MTRES1, MYBL1, MYBL2, MYEF2, MYLK3, MYO19, MYO1D, MYO9A, MYRF, MYSM1, NAA25, NAALAD2, NAB1, NACC1, NACC2, NAGA, NAP1L4, NAPEPLD, NARF, NAV1, NAV3, NAXE, NBEA, NCAPD2, NCDN, NCK2, NCKAP1, NCKAP5, NCKIPSD, NCOA3, NCS1, NDC80, NDRG3, NDUFAF2, NEBL, NECTIN1, NEDD4L, NEDD9, NEK2, NEK6, NEK9, NEMF, NEMP1, NFAT5, NFIL3, NFKBIA, NFXL1, NFYA, NFYC, NGEF, NIN, NIPBL, NIT1, NKAIN1, NKIRAS2, NKRF, NLGN3, NLK, NOCT, NOD1, NOL4L, NOL6, NOLC1, NONO, NOP16, NOP56, NOP58, NOTCH1, NOTCH2, NOVA1, NPR1, NPTX1, NPY1R, NR2C2, NR6A1, NRIP1, NSD1, NSD3, NSDHL, NSL1, NSUN2, NT5C2, NTMT1, NTRK2, NUDCD2, NUDT19, NUF2, NUFIP2, NUP133, NUP155, NUP160, NUP188, NUP210, NUP50, NUP58, NUS1, NUSAP1, NXPE3, ODF2, OGFRL1, OLA1, OLFM2, OLFML2B, OLR1, ORC1, ORC6, OSBPL10, OSBPL11, OSBPL8, OSTM1, OTUD6B, P3H4, P4HA1, PABIR2, PACSIN1, PAFAH1B1, PAICS, PAK2, PAK3, PALLD, PALM, PANK3, PANX2, PAPOLA, PAPOLG, PAPPA, PARG, PARPBP, PASK, PAWR, PCBP4, PCDHB4, PCGF3, PCGF5, PCGF6, PCNA, PCYOX1, PCYT1B, PDE1B, PDE4B, PDE4D, PDE5A, PDGFB, PDIA4, PDIA5, PDK1, PDLIM3, PDLIM5, PDP2, PDPK1, PDSS1, PDXP, PEAK1, PELI1, PEX7, PFN2, PGAP6, PGK1, PGM3, PHC3, PHF14, PHF3, PHF5A, PHKA1, PHKA2, PHLDA1, PIBF1, PIGF, PIGG, PIK3AP1, PIK3C2A, PIK3CA, PIK3CB, PIK3CG, PIKFYVE, PIP4P1, PITPNB, PITPNC1, PKD1L3, PKM, PKMYT1, PKNOX1, PLAAT3, PLAUR, PLBD1, PLCB4, PLCE1, PLEKHA8, PLEKHG6, PLK1, PLOD2, PLPBP, PLS3, PLSCR3, PLXDC2, PLXNB3, PLXNC1, PMS1, PMS2, PNMA8A, POFUT4, POGLUT2, POLH, POLR1B, POLR3A, POLR3G, POP1, POSTN, PPARG, PPFIBP1, PPIL3, PPIL4, PPM1J, PPM1K, PPP2R3A, PPP2R5E, PPP6R3, PPRC1, PPTC7, PRC1, PRDM1, PRELID3B, PREP, PREPL, PRIM1, PRIMPOL, PRKAA1, PRKAB2, PRKACB, PRKAR2A, PRKD3, PRKDC, PRKRA, PRMT1, PRMT3, PROCA1, PRP4K, PRSS23, PRUNE2, PSAT1, PSMD1, PSMD10, PSME4, PTBP3, PTK7, PTN, PTPN1, PTPN11, PTPRG, PUM3, PWP1, PWWP2A, PWWP3B, PYGO2, QKI, QRSL1, QSOX1, R3HDM1, RAB21, RAB23, RAB27B, RAB3GAP1, RAB43, RAB6B, RABEPK, RABGAP1, RABIF, RACGAP1, RAI14, RALGAPB, RALGPS1, RALGPS2, RANBP3L, RANBP9, RAP1GDS1, RAP2A, RAPGEF2, RAPH1, RASA2, RASAL2, RASGEF1B, RASGRF2, RASSF6, RB1, RBBP6, RBFOX2, RBM15, RBM25, RBP7, RBPJ, RBSN, RCAN1, RCC2, RDH11, RDX, REEP2, REEP6, RELCH, RELL2, REST, REXO5, RFLNA, RFTN2, RFX2, RFXAP, RGS5, RGS6, RHBDD1, RHOF, RHOQ, RIC1, RICTOR, RIF1, RIMKLA, RIOK1, RIPK1, RLIM, RMP64, RNASE4, RNF144B, RNF145, RNF168, RNF2, RNF38, RNF41, RNF44, RNF6, RNFT2, RNGTT, RNMT, ROCK1, ROCK2, RPA1, RPGRIP1L, RPN2, RPRD1B, RPS6KA6, RRAD, RRN3, RRP12, RSAD2, RSBN1, RSF1, RTCB, RTTN, RUFY2, RUNX1, RUNX1T1, RUVBL1, RYBP, SACK1B, SACK1D, SAE1, SAMD4A, SAMTOR, SART3, SASS6, SBNO1, SCAMP1, SCAND3, SCAPER, SCLT1, SCML1, SCN4A, SCOC, SCRG1, SCRN1, SCRN3, SCUBE3, SDAD1, SDC3, SEC13, SEC22B, SEC23A, SEC23B, SEC24D, SEC31A, SECISBP2L, SELENBP1, SELENOI, SELENOP, SEMA7A, SERPINE1, SERPINE2, SERPINH1, SETD4, SETD5, SETDB2, SETMAR, SFRP1, SFRP2, SFXN1, SFXN4, SGCB, SGMS2, SGO1, SGO2, SGSM2, SGTB, SH3BP5, SH3PXD2A, SH3PXD2B, SH3RF1, SH3RF3, SHC1, SHCBP1, SHISA2, SHPRH, SHROOM2, SHTN1, SIRAL2, SIX1, SKA2, SKA3, SKAP2, SKIL, SKP2, SLC16A1, SLC16A3, SLC1A5, SLC1A7, SLC22A17, SLC22A3, SLC23A2, SLC25A1, SLC25A26, SLC26A2, SLC29A4, SLC2A13, SLC30A4, SLC30A5, SLC30A6, SLC30A7, SLC30A9, SLC35A3, SLC35B4, SLC35E3, SLC35H1, SLC37A1, SLC38A12, SLC39A10, SLC3A2, SLC44A1, SLC4A11, SLC5A5, SLC60A1, SLC68A1, SLC7A1, SLC7A6, SLCO2A1, SLMAP, SLX4, SMAD2, SMAD4, SMAD5, SMARCA4, SMARCA5, SMARCAD1, SMARCC1, SMC3, SMC5, SMG1, SMIM15, SMOX, SNAP29, SNX13, SNX18, SOAT1, SOCS4, SOCS5, SORBS1, SORCS2, SOS2, SOWAHC, SOX12, SOX17, SOX4, SPA17, SPAG16, SPAG4, SPAG5, SPARC, SPECC1L, SPIDR, SPIN1, SPINDOC, SPOPL, SPTAN1, SQLE, SQSTM1, SRC, SRP72, SRPK1, SRRD, SRSF12, SRSF3, SSB, SSH2, SSR1, SSX2IP, ST8SIA6, STAG1, STAM2, STARD4, STARD7, STAU2, STIL, STK17B, STK26, STK32B, STK38L, STK4, STN1, STOML1, STRN3, STT3B, STXBP4, SUCO, SUDS3, SUFU, SULT2B1, SUPT20H, SUZ12, SYAP1, SYNCRIP, SYNJ2, SYT16, SYTL2, TACC3, TAF2, TAGLN2, TANC1, TANC2, TANK, TAOK1, TASOR2, TBC1D31, TBC1D32, TBC1D4, TBC1D5, TBC1D9, TBCCD1, TBL2, TBX1, TBX20, TCHP, TCP1, TCTN3, TDRP, TEAD2, TEFM, TENM3, TESC, TET2, TET3, TEX14, TF, TFAM, TFDP2, TFPI2, TFRC, TGFBI, TGFBR1, TGIF2, THBS1, THBS4, THEMIS2, THNSL1, THRA, TIA1, TIAM2, TIMELESS, TIMP3, TJP2, TK1, TLCD3A, TLE4, TLK1, TLK2, TM4SF18, TM6SF1, TMBIM6, TMED10, TMED5, TMED8, TMEM108, TMEM120B, TMEM128, TMEM154, TMEM163, TMEM168, TMEM179B, TMEM181, TMEM245, TMEM248, TMEM263, TMEM266, TMEM33, TMEM50A, TMEM61, TMEM65, TMEM87B, TMEM97, TMF1, TMLHE, TMPRSS2, TMT1A, TMTC3, TMX3, TMX4, TNFRSF12A, TNFRSF21, TNFSF10, TNIK, TNKS, TNKS2, TNPO1, TNPO2, TNRC6B, TNRC6C, TOMM40, TONSL, TOP1, TOP2A, TOP2B, TOR1B, TOX, TP53BP1, TP53INP1, TPD52, TPK1, TPPP, TPX2, TRAF3, TRAFD1, TRAIP, TRAM1L1, TRIB2, TRIB3, TRIM33, TRIP13, TRMT6, TRNT1, TROAP, TRPM4, TSC22D2, TSC22D3, TSEN54, TSKS, TSLIG3A, TSPAN11, TSPAN18, TSPAN4, TSR1, TTBK2, TTC13, TTC14, TTC17, TTC3, TTC7B, TTPAL, TTYH1, TUBG1, TWSG1, TXNIP, TYSND1, TYW2, UBA2, UBA6, UBE2C, UBE2E1, UBE2E2, UBE2H, UBE2S, UBE2T, UBE2V1, UBFD1, UBL7, UBQLN1, UBR3, UBR5, UBXN7, UGDH, UGGT1, UGGT2, UHMK1, UHRF1, UNC119, UPF3B, USO1, USP16, USP22, USP27X, USP31, USP34, USP38, USP42, USP45, USP46, USP53, USP6NL, UTP15, UTP6, UTRN, VASH2, VASP, VAV1, VAV2, VCL, VEGFA, VEZF1, VEZT, VMA22, VPS13A, VPS13B, VPS13C, VPS4B, VPS8, VWC2, WASHC4, WDFY1, WDFY3, WDPCP, WDR11, WDR12, WDR35, WDR4, WDR48, WIPF1, WNK1, WSB1, WSB2, WWC2, WWTR1, XG, XPA, XPNPEP1, XPOT, XPR1, XRN2, YEATS2, YES1, YIPF4, YME1L1, YOD1, YPEL2, YTHDC2, YWHAB, YWHAG, YWHAZ, ZBED4, ZBED8L, ZBTB10, ZBTB33, ZBTB35, ZBTB38, ZBTB44, ZC3H12C, ZC3H14, ZC3HAV1, ZC3HAV1L, ZC4H2, ZCCHC14, ZCCHC2, ZDHHC16, ZDHHC2, ZDHHC23, ZDHHC6, ZFAND4, ZFP30, ZFP82, ZHX1, ZKSCAN2, ZMPSTE24, ZMYM2, ZMYM4, ZMYND19, ZMYND8, ZNF174, ZNF175, ZNF207, ZNF24, ZNF248, ZNF268, ZNF311, ZNF316, ZNF326, ZNF35, ZNF365, ZNF391, ZNF396, ZNF397, ZNF398, ZNF470, ZNF518B, ZNF532, ZNF571, ZNF606, ZNF70, ZNF74, ZNF770, ZNF771, ZRANB1, ZRANB2, ZSCAN16, ZSCAN29, ZSWIM1, ZSWIM6, ZUP1, ZWILCH

Column: supp_gr.256388.119_Supplemental_Table_S3.xlsx-B_Tumor_PEP_GO-Supplemental_Table_3_Network-based_enrichment_of_GO_processes_in_the_normal-carcinoma_CMT_comparison_A_and_for_each_PEP_B_C
Caption: Supplemental Material
Genes (656): AADAT, AASDH, ABHD16A, ABL2, ABRAXAS1, ACAP2, ACAT2, ACSS1, ADA, ADAM12, ADAMTS17, ADAMTS6, ADCY4, AFAP1L1, AFF4, AFG1L, AGTR1, AHNAK, ALDH1A2, ALDH1L1, ANGPTL1, ANGPTL2, ANGPTL4, ANKIB1, ANLN, ANO5, APPL1, APPL2, ARG1, ARHGAP17, ARHGAP21, ARHGAP5, ARHGAP6, ARHGEF15, ARID5B, ARMCX2, ARMCX3, ARMH4, ARRDC2, ASB9, ASF1B, ATF2, ATM, ATP11C, ATP2C1, ATP6V0A2, ATRN, AUTS2, AVL9, AXL, AZIN1, BANP, BCLAF1, BGN, BIRC6, BLTP3A, BMF, BMP2K, BMP4, BMPR1A, BMPR1B, BNIP2, BPTF, BRWD3, BTAF1, BTBD3, BYSL, C11orf68, C14orf93, C1QTNF12, C1orf115, C5AR2, C5orf24, C6orf136, CA4, CACNA1C, CACUL1, CADPS, CALCOCO1, CAND1, CAPN3, CASP8AP2, CAT, CAVIN1, CAVIN2, CBX7, CCDC107, CCDC186, CCDC88A, CCL13, CCN4, CCN5, CCSER2, CD109, CD2AP, CD300LG, CD34, CD36, CD46, CD99, CDC14B, CDC26, CDC42SE1, CDCA5, CDH11, CDKN1B, CDKN2B, CEMIP, CEMIP2, CENPE, CENPH, CENPL, CERS6, CGGBP1, CGNL1, CHADL, CHST7, CKAP2, CKAP2L, CKAP4, CKB, CLCN5, CLEC3B, CLIC4, CLIC5, CLOCK, CMA1, CMYA5, CNKSR1, CNOT6, CNOT6L, CNRIP1, CNTN1, COL11A2, COL12A1, COL14A1, COL28A1, COL5A2, COL6A5, COL8A1, COQ8A, COXFA4L2, CPA4, CPD, CPEB2, CPEB4, CPSF2, CPXM2, CSF2RA, CSN1S1, CSN3, CSPG4, CSRP2, CWF19L2, CXCL12, CYGB, CYP20A1, CYP7B1, CYYR1, DAG1, DCBLD2, DCLK1, DCN, DCP1B, DDI2, DELE1, DENND1B, DENND2C, DEPDC1, DEPP1, DGKE, DGKG, DHX36, DISC1, DMAC2L, DNAL1, DOCK5, DPY19L3, DSC3, DSG3, DSN1, DSTYK, DUSP1, DUSP10, DUSP14, DZIP1, EBF2, EBF3, EDIL3, EEPD1, EGFL7, EGLN3, ELP1, EMSY, ENPP4, ENTPD4, ENTPD7, EPM2AIP1, ERCC4, ERO1B, ETFBKMT, EXO1, F8, FABP3, FAM81A, FANCD2, FANCM, FAR1, FAU, FBXL14, FEM1B, FEM1C, FERMT1, FKBP10, FKTN, FLNC, FMO3, FN1, FNDC3B, FNIP1, FOXJ1, FYRD1, FZD4, GAD1, GALM, GALNT18, GAS2L3, GATA2, GEMIN5, GEN1, GFPT1, GLCE, GLDC, GLUL, GNA13, GNAQ, GNB4, GNG2, GOLM2, GOPC, GPAM, GPC2, GPD1, GPIHBP1, GPNMB, GRTP1, GTF3C4, HAPLN1, HDAC7, HEATR5A, HEATR5B, HERPUD2, HLF, HLTF, HMCN1, HMGCR, HOMER1, HOOK1, HOXD8, HSPA12B, HSPA2, HSPA4L, HSPA5, HSPB7, HUNK, HYCC1, HYCC2, IGDCC4, IGFBP5, IGFBP6, INHBA, IRAK3, IRF1, IRF2BP2, ITCH, ITGA2, ITGAV, ITIH3, ITPR1, ITPRID2, JAM2, JUN, KAT8, KBTBD12, KCTD12, KDELR3, KDM3A, KDM5B, KIAA1549, KIDINS220, KIF11, KIF14, KIF24, KIF2A, KIF5B, KLF10, KLF4, KLHL24, KLHL3, KLHL42, KLHL5, KNL1, KNTC1, KTN1, LARP6, LBH, LDLR, LEMD3, LHX6, LIF, LIN54, LIPE, LMBR1L, LMO3, LMO7, LMOD1, LOXL2, LPAR1, LRIG2, LRP2, LRP6, LRRC8B, LSAMP, LSP1, LTBP2, LTBP4, LYSMD2, LYST, LYVE1, LZTFL1, MAGED1, MALT1, MAN1A2, MAN1C1, MAP3K7, MAPK1, MAPK6, MARS2, MASTL, MATCAP2, MCC, MCM10, MDGA1, MDM4, MED8, MEF2A, METTL22, METTL24, MEX3A, MFAP5, MGA, MGLL, MIB1, MID1, MIMS2, MKI67, MMRN1, MPDZ, MRGPRF, MTMR6, MUC4, MYH7, MYL12A, MYOM1, N4BP2L1, NAA25, NAXD, NCAPD3, NCAPG, NCAPG2, NCKAP5, NCOA2, NDP, NECTIN3, NEK1, NES, NF1, NFKBIA, NOSTRIN, NPR1, NRAS, NRIP1, NTRK2, NUDT17, NUFIP2, OGFRL1, ORAI1, ORC6, OSBPL3, P4HA1, PACSIN1, PALLD, PALS1, PANX1, PARP2, PARP6, PBRM1, PCGF5, PCYT1B, PDE1C, PDE2A, PDE4C, PDE4D, PDK1, PDK4, PDLIM3, PDLIM5, PDPN, PDS5B, PDZD8, PDZK1IP1, PIK3IP1, PIP4P1, PKN1, PLA1A, PLAAT3, PLAUR, PLCB4, PLEKHA4, PLEKHA8, PLOD1, PLOD2, PLXDC1, PNP, PNPT1, PPAT, PPP1R13L, PRC1, PRDM16, PREP, PREPL, PRKACB, PRKAR2A, PRSS23, PSEN1, PSMB8, PSMB9, PTBP3, PTGER4, PTH1R, PTN, PWP1, PWWP3B, QDPR, QKI, QSOX1, RAB21, RAB22A, RAB23, RAB3GAP2, RAB5A, RAB6B, RAB8B, RAD52, RALGDS, RAPGEF3, RASA2, RASIP1, RASL11A, RASSF6, RASSF8, RBM25, RBP4, RCAN3, RCOR1, RDX, REEP3, REL, RELN, REST, RGS6, RIC1, RIPOR3, RND3, ROBO1, ROBO2, ROCK2, ROR1, ROR2, RORC, RPL18A, RSBN1, RTN2, RUNX1T1, RYBP, S100A4, S1PR1, SACS, SCARA5, SEC23A, SECISBP2L, SEL1L, SELENOP, SEMA3B, SEMA4G, SENP5, SERPINE1, SFRP1, SGO2, SH2D3C, SH3BP5, SHANK1, SHE, SHMT2, SHOC2, SHROOM2, SIGIRR, SLC12A8, SLC13A1, SLC16A1, SLC22A3, SLC23A2, SLC25A23, SLC25A48, SLC26A2, SLC2A13, SLC30A4, SLC35D4, SLC35F1, SLCO2A1, SLF2, SLK, SMAD5, SMC2, SMC5, SMTNL2, SNX18, SOCS5, SPAG9, SPON2, SPP2, SPRYD3, SPTY2D1, SQLE, SRI, SRSF5, SSBP3, SSR1, ST3GAL4, ST8SIA6, STAT6, STIL, STK26, STRN, STX8, STXBP4, SULT4A1, SUPT20H, SYNCRIP, SYNE3, SYNJ2, SYTL3, TAB2, TAF2, TAGLN2, TANC2, TBC1D8B, TBL1XR1, TBX15, TCF12, TEAD1, TET3, TF, TFDP2, TFRC, TGFBR1, THBD, THRA, THUMPD1, TIE1, TIGD1, TK1, TMED8, TMEM245, TMEM263, TMOD1, TMOD4, TMTC3, TMX3, TMX4, TNFRSF21, TNXB, TOP2A, TP73, TPM3, TPMT, TPR, TPX2, TRIB2, TRIM37, TRIM45, TRIM59, TRIM65, TRIP11, TRIP12, TRPC6, TSEN34, TSKS, TSPAN4, TTPAL, TXNIP, UBA6, UBQLN1, UBR5, UBXN1, UBXN6, UGGT1, UGT8, USHBP1, USP31, USP37, USP45, VCPIP1, VEGFA, VPS13A, VPS13B, VTN, VWCE, WASHC4, WDFY3, WDPCP, WDR62, WFS1, WHAMM, WNK3, WNT5A, WWC2, WWTR1, XPNPEP2, XPNPEP3, XPOT, YOD1, YPEL3, YTHDF3, ZBTB38, ZBTB41, ZC3H12C, ZDHHC20, ZFP2, ZHX1, ZKSCAN8, ZNF12, ZNF248, ZNF280B, ZNF322, ZNF35, ZNF367, ZNF592, ZNF605, ZNF644, ZNF654, ZNF655, ZNF691, ZNF692, ZSWIM6, ZWILCH

Column: supp_gr.256388.119_Supplemental_Table_S3.xlsx-C_Carcinoma_PEP_GO-Supplemental_Table_3_Network-based_enrichment_of_GO_processes_in_the_normal-carcinoma_CMT_comparison_A_and_for_each_PEP_B_C
Caption: Supplemental Material
Genes (80): ACOXL, AMDHD1, ANPEP, BACH2, BCHE, BLVRB, C17orf58, CAB39L, CCDC170, CCDC80, CD55, CDC7, CEMIP, CERS4, CES1, CISH, COL27A1, CYP27B1, DKK1, DKK3, DNAH14, DNAJC12, DNMBP, ECHS1, EPHX1, ESR1, FADS2, FKBP9, FNBP1, GALNT13, GALNT16, GDF11, GMNN, HAAO, HACL1, HAP1, HGSNAT, ITGA9, JARID2, LRRC1, LRRC42, MAGI2, MAP4K4, MLPH, MOB3B, MSX2, MTUS1, NECAB3, NSUN2, PDE6H, PDIA5, PGBD5, PGR, PLCG1, PLIN2, PRLR, PRMT2IP, PTX3, RASGEF1B, REEP6, RERG, RNF128, SEMA5A, SH2D4A, SIAE, SLC25A30, SLC25A42, SLC3A2, SLC60A1, SLC6A7, SMOX, SNPH, SORBS1, STK26, TENM2, TMBIM6, TMEM132A, TMEM45A, TUBB4A, ZBTB16
